Paper: PMC8698472
Gene lists read by software from the paper's tables and supplementary files (Rummagene). Names were converted to human gene symbols, whatever the organism studied; row order is not kept.

Column: biomedicines-09-01799.nxml--Trait
Caption: or near genes playing a role in cell adhesion or potassium channel activity [28] (**Table 1**)  For each cited gene, further details about the studies reporting their association are given. MMT, Methadone maintenance treatmentCannabis useSDK1ZNF704NCAM1RABEP2ATP2A1SMG6Cannabis use (age at onset)Cannabis use disorderCocaine dependenceNFAT5C1QL2KCTD20STK38Cocaine use disorderTMEM51TRAK2Opioid sensitivityKCNC1APBB2Opioid use disorderDrug use measurementOpioid dependenceRGMAOpioid exposureSLC30A9MMTMethadone Metabolism, Dose and Treatment ResponseCYP2B6Therapeutic methadone doseCYP450OPRD1
Genes (18): APBB2 ATP2A1 C1QL2 CYP2B6 KCNC1 KCTD20 NCAM1 NFAT5 OPRD1 RABEP2 RGMA SDK1 SLC30A9 SMG6 STK38 TMEM51 TRAK2 ZNF704
